Paper: PMC6364980
Source: Rummagene, which extracts columns of genes from supplementary tables. Genes are given as human symbols even where the study used another organism, and not in the table's order.

Column: v1.xml-Table_2-Gene
Genes (7): DES, DSP, KCNH2, PRKAG2, RYR2, SCN5A, TCAP
